Paper: PMC8593589
Source: Rummagene, which extracts columns of genes from supplementary tables. Genes are given as human symbols even where the study used another organism, and not in the table's order.

Column: SCI2021-5212852.nxml--Gene
Caption: qRT-PCR reactions were performed as previously described [43, 44]. Primer pairs with equivalent efficiencies (**Table 1**)  Oligonucleotide sequences of primers utilized for real-time qRT-PCRGAPDHFoxA1FoxA2Gata4AFPOct4AHNF6CK19HNF4αAlbG6PAATCYP7A1
Genes (8): GAPDH, CYP7A1, ONECUT1, SERPINA1, HNF4A, KRT19, AFP, FBF1
